Paper: PMC5623750
Gene lists read by software from the paper's tables and supplementary files (Rummagene). Names were converted to human gene symbols, whatever the organism studied; row order is not kept.

Column: CAS-108-2011-s007.docx-0-Gene
Caption: normalization to β‐actin levels. The sequences of the PCR primers are listed in Table **S1**  Table S1. Oligonucleotide sequences of PCR primers  Click here for additional data file
Genes (15): CYP11A1, AKR1C3, ACSL6, STAR, ACSL5, SRD5A1, ACSL1, SLCO1B3, ACSL3, UGT2B15, STS, UGT2B17, SLCO2B1, ACSL4, HSD3B1
